Paper: PMC13511631
Gene lists read by software from the paper's tables and supplementary files (Rummagene). Names were converted to human gene symbols, whatever the organism studied; row order is not kept.

Column: v1.xml-Table_2-Gene
Genes (5): TNF, IFNG, IFNL4, IL2, IFNL3
